Paper: PMC10926647
Gene lists read by software from the paper's tables and supplementary files (Rummagene). Names were converted to human gene symbols, whatever the organism studied; row order is not kept.

Column: 13578_2023_1180_MOESM1_ESM.docx-0-Gene_id
Genes (39): ACTB, ADH1B, ARSI, CDC20, CFB, CKS2, COL3A1, COL4A1, COL4A2, COL5A1, COL7A1, ECE1, FADS1, FN1, FSCN1, GATA2, HP, IFIT3, INHBA, JPT1, KRT14, LDLR, LTBP1, MCAM, MDK, MFAP5, MLLT11, PLAAT4, PRG4, PSAT1, PTTG1, SERPINE1, SERPINH1, SLC16A3, SLC1A5, STMN1, TMEM158, UBE2C, UCHL1
